Paper: PMC2118690
Gene lists read by software from the paper's tables and supplementary files (Rummagene). Names were converted to human gene symbols, whatever the organism studied; row order is not kept.

Column: jem2042103.nxml--Costimulatory_proliferation
Caption: B cells from alum-immunized (m+s)Ig Tg mice (P > 0.005; Fig. 1 B and **Table II**)  Frequency (percent positive) and MFI values for cell surface markers that differed between memory and naive B cellsCD80CD95CD73Class IICD62L
Genes (5): CD19, CD22, CD27, CD40, CD86
